Paper: PMC10034127 (part 16 of 19)
Gene lists read by software from the paper's tables and supplementary files (Rummagene). Names were converted to human gene symbols, whatever the organism studied; row order is not kept.

Column: mmc8.xlsx-Sheet1-Unnamed_41
Genes (486): ABHD16B, ABL2, ABT1, ABTB2, ACAD10, ADAM11, ADAMTS13, ADAMTSL5, ADAP1, AFM, AGFG2, ALDOA, AMZ1, ANKRD46, ANKRD65, AP3S2, AP5S1, APOBEC3F, APOL3, APOLD1, ARHGAP15, ARHGEF7, ARPIN-AP3S2, ARSI, ASB1, ATOH1, ATP1B2, ATP6V1A, AVPI1, B4GALT7, BAG5, BEND4, BLVRA, BMF, BMP1, BMP8B, BRD4, BRF2, BTBD9, C11orf98, C1orf50, C4orf50, C9orf152, CACNA1C, CACNG8, CASQ2, CBX7, CCDC134, CCL22, CD244, CD248, CD300A, CD300C, CD300LD, CD5L, CDIP1, CEP170B, CEP41, CES3, CFAP263, CFHR2, CHRNB2, CHST1, CHSY1, CLBA1, CLEC10A, CLEC16A, CMPK1, CNNM1, CNNM4, CNPPD1, CNTD1, COA7, COL9A2, COX6B2, CPLX2, CPNE5, CRAMP1, CRHR2, CRPPA, CSMD2, CTNNBL1, CTTN, CYP1A2, CYTH4, DCAF17, DCPS, DCUN1D2, DDX19B, DDX54, DEF8, DHODH, DHX33, DHX37, DIRAS2, DMAC2, DNAAF19, DNAJB13, DNAJC30, DRC8, EDC3, EEF1AKMT3, EGR4, EHD2, ERCC1, ESRRG, ESS2, ETV7, EXD1, FAAP100, FAAP20, FABP3, FAIM2, FAM107A, FAM181B, FAM47E-STBD1, FAM53C, FAU, FBXL22, FBXO47, FCRL5, FOXK1, FOXL1, FRMD1, FZR1, GABBR1, GALNT8, GATC, GFAP, GLIPR2, GLYCTK, GMEB1, GMPR, GNG4, GNL1, GON4L, GPD1, GPR68, GPRIN2, GRAMD1B, GRAP2, GRHPR, GRIK4, GRIN1, GXYLT2, HAAO, HAP1, HDAC11, HDIP1, HEPH, HGF, HIF3A, HIPK2, HLA-DPB1, HMG20A, HNF1A, HOXB1, HPSE2, HROB, HS3ST1, HTT, HYAL1, IGF2BP1, IGHMBP2, IGSF9B, IKZF1, IKZF3, IL10RA, IL12RB2, IL16, IL17C, IL33, IL5RA, ING5, ISL2, ITK, ITPA, ITPRIP, JADE2, KCNA7, KCNAB2, KCND3, KCNE4, KCNK10, KCNK15, KCTD21, KDM4B, KEAP1, KIAA0040, KIAA0513, KIF5A, KIN, KIRREL1, KLHL21, KLHL25, KLK13, KRT72, KRTAP5-4, LANCL1, LASP1, LAT2, LDLRAD3, LIMK2, LMLN, LMOD1, LOC112694756, LOC730098, LRRC14, LRRC47, LRRC51, LRRN1, LRTM2, LY6G5B, LYRM9, MAB21L3, MAFK, MAGEA2B, MAML3, MAP6D1, MAPK8IP1, MAPT, MARK4, MAT1A, MCF2L, MED16, MGAT5, MIEF2, MLC1, MMP17, MMP24, MOCOS, MPPED1, MPRIP, MRPL36, MSANTD2, MTMR1, MX2, MXRA7, MYO1A, MYO5C, MYOCD, NCAPH2, NCCRP1, NCKIPSD, NDUFA7, NFASC, NHLRC3, NINJ1, NKPD1, NLRC5, NOL4L, NOP2, NPC1L1, NPLOC4, NPTXR, NR2F6, NRP2, NTN1, NUCB1, NUDCD3, NUP98, OARD1, OAS3, OLFML2A, OPA3, OPALIN, OTUB2, OXSR1, P2RY8, PADI1, PARG, PCDHA1, PCDHA10, PCDHA11, PCDHA13, PCDHA2, PCDHA3, PCDHA4, PCDHA5, PCDHA6, PCDHA7, PCDHA8, PCDHA9, PCDHAC1, PCDHAC2, PCYT2, PDLIM4, PDPK1, PHB2, PHF24, PHF5A, PHF7, PHYHIP, PIGZ, PIK3IP1, PIWIL2, PKP1, PLCXD1, PLEKHA6, PLEKHO1, PML, PNMA8A, PNMA8B, POLA2, POLDIP2, POMGNT2, POU2F2, PPP1R16B, PPP2CA, PPP2R5C, PRPF19, PRPS1, PRR13, PRR27, PTK6, PTPRT, QPCTL, RAB5B, RAET1E, RANBP10, RAP1GAP2, RAPGEF1, RBFA, RBPMS2, RCSD1, RELT, RFT1, RGS6, RHD, RHOF, RNF114, RNF144A, RNF166, RPL22, RPL22L1, RPS24, RPS6KL1, RPTOR, RRP1, RRP1B, RSPO1, RSPO4, RSU1, RTL6, RTN4, SAMD14, SCARA5, SCN4B, SCN5A, SDHAF1, SEC14L6, SEC61A1, SERPINA4, SERTAD1, SETD4, SH2D4B, SHISA7, SHLD1, SIDT1, SIGLEC1, SIK2, SIRT3, SIX5, SLC13A3, SLC16A14, SLC17A9, SLC29A4, SLC2A5, SLC6A19, SLC7A5, SLIT3, SMAD3, SNED1, SNTN, SNX20, SOX17, SOX30, SP140L, SPARC, SPEN, SPRING1, SRD5A1, SRPX2, SRRM4, ST13, STARD3, STBD1, STRADA, STUM, STX4, SUN2, SYNGR1, SYNPO, SYT13, SYT2, TANGO2, TBC1D22A, TBL3, TCF23, TCHP, TERT, TESC, TET3, TEX22, THBD, TIMD4, TIMELESS, TIRAP, TLN1, TMC6, TMED8, TMEM121B, TMEM151A, TMEM158, TMEM184B, TMEM41A, TMEM53, TMEM86B, TMEM8B, TNFAIP1, TNFRSF13C, TNFSF14, TNFSF8, TNNI1, TPGS1, TPP1, TPPP, TPST2, TRIM26, TRIM27, TRIM7, TRIM72, TRMT9B, TRPM3, TRUB2, TSPAN18, TTLL4, TVP23A, TXNDC2, TXNRD3, UBE2D4, UBE2F, UBE2I, UBL4A, UBP1, UBR7, UBXN10, UPF2, VCF2, VPS18, VPS52, VPS53, VSIG10, WDR73, WDR82, WFIKKN2, WFS1, WIPF2, WIPI2, WNT7B, XDH, XRRA1, YAE1, YJU2, ZBTB38, ZBTB40, ZFP42, ZFPM1, ZHX3, ZIC1, ZIK1, ZNF208, ZNF284, ZNF366, ZNF394, ZNF526, ZNF560, ZNF646, ZNF696, ZNF710, ZNF717, ZNF747, ZNF764, ZNF793, ZNF814, ZSCAN22

Column: mmc8.xlsx-Sheet1-Unnamed_42
Genes (484): ABHD16B, ABL2, ABT1, ABTB2, ACAD10, ADAM11, ADAMTS13, ADAMTSL5, ADAP1, AFM, AGFG2, ALDOA, AMZ1, ANKRD46, ANKRD65, AP3S2, AP5S1, APOBEC3F, APOL3, APOLD1, ARHGAP15, ARHGEF7, ARPIN-AP3S2, ARSI, ASB1, ATOH1, ATP1B2, ATP6V1A, AVPI1, B4GALT7, BAG5, BEND4, BLVRA, BMF, BMP1, BMP8B, BRD4, BRF2, BTBD9, C11orf98, C1orf50, C4orf50, C9orf152, CACNA1C, CACNG8, CASQ2, CBX7, CCDC134, CCL22, CD244, CD248, CD300A, CD300C, CD300LD, CD5L, CDIP1, CEP170B, CEP41, CES3, CFAP263, CFHR2, CHRNB2, CHST1, CHSY1, CLBA1, CLEC10A, CLEC16A, CMPK1, CNNM1, CNNM4, CNPPD1, CNTD1, COA7, COL9A2, COX6B2, CPLX2, CPNE5, CRAMP1, CRHR2, CRPPA, CSMD2, CTNNBL1, CTTN, CYP1A2, CYTH4, DCAF17, DCPS, DCUN1D2, DDX19B, DDX54, DEF8, DHODH, DHX33, DHX37, DIRAS2, DMAC2, DNAAF19, DNAJB13, DNAJC30, DRC8, EDC3, EEF1AKMT3, EGR4, EHD2, ERCC1, ESRRG, ESS2, ETV7, EXD1, FAAP100, FAAP20, FABP3, FAIM2, FAM107A, FAM181B, FAM47E-STBD1, FAM53C, FAU, FBXL22, FBXO47, FCRL5, FOXK1, FOXL1, FRMD1, FZR1, GABBR1, GALNT8, GATC, GFAP, GLIPR2, GLYCTK, GMEB1, GMPR, GNG4, GNL1, GON4L, GPD1, GPR68, GPRIN2, GRAMD1B, GRAP2, GRHPR, GRIK4, GRIN1, GXYLT2, HAAO, HAP1, HDAC11, HDIP1, HEPH, HGF, HIF3A, HIPK2, HLA-DPB1, HMG20A, HNF1A, HOXB1, HPSE2, HROB, HS3ST1, HTT, HYAL1, IGF2BP1, IGHMBP2, IGSF9B, IKZF1, IKZF3, IL10RA, IL12RB2, IL16, IL17C, IL33, IL5RA, ING5, ISL2, ITK, ITPA, ITPRIP, JADE2, KCNA7, KCNAB2, KCND3, KCNE4, KCNK10, KCNK15, KCTD21, KDM4B, KEAP1, KIAA0040, KIAA0513, KIF5A, KIN, KIRREL1, KLHL21, KLHL25, KLK13, KRT72, KRTAP5-4, LANCL1, LASP1, LAT2, LDLRAD3, LIMK2, LMLN, LMOD1, LRRC14, LRRC47, LRRN1, LRTM2, LRTOMT, LY6G5B, LYRM9, MAB21L3, MAFK, MAGEA2B, MAML3, MAP6D1, MAPK8IP1, MAPT, MARK4, MAT1A, MCF2L, MED16, MGAT5, MIEF2, MLC1, MMP17, MMP24, MOCOS, MPPED1, MPRIP, MRPL36, MSANTD2, MTMR1, MX2, MXRA7, MYO1A, MYO5C, MYOCD, NCAPH2, NCCRP1, NCKIPSD, NDUFA7, NFASC, NHLRC3, NINJ1, NKPD1, NLRC5, NOL4L, NOP2, NPC1L1, NPLOC4, NPTXR, NR2F6, NRP2, NTN1, NUCB1, NUDCD3, NUP98, OARD1, OAS3, OLFML2A, OPA3, OPALIN, OTUB2, OXSR1, P2RY8, PADI1, PARG, PCDHA1, PCDHA10, PCDHA11, PCDHA13, PCDHA2, PCDHA3, PCDHA4, PCDHA5, PCDHA6, PCDHA7, PCDHA8, PCDHA9, PCDHAC1, PCDHAC2, PCYT2, PDLIM4, PDPK1, PHB2, PHF24, PHF5A, PHF7, PHYHIP, PIGZ, PIK3IP1, PIWIL2, PKP1, PLCXD1, PLEKHA6, PLEKHO1, PML, PNMA8A, PNMA8B, POLA2, POLDIP2, POMGNT2, POU2F2, PPP1R16B, PPP2CA, PPP2R5C, PRPF19, PRPS1, PRR13, PRR27, PTK6, PTPRT, QPCTL, RAB5B, RAET1E, RANBP10, RAP1GAP2, RAPGEF1, RBFA, RBPMS2, RCSD1, RELT, RFT1, RGS6, RHD, RHOF, RNF114, RNF144A, RNF166, RPL22, RPL22L1, RPS24, RPS6KL1, RPTOR, RRP1, RRP1B, RSPO1, RSPO4, RSU1, RTL6, RTN4, SAMD14, SCARA5, SCN4B, SCN5A, SDHAF1, SEC14L6, SEC61A1, SERPINA4, SERTAD1, SETD4, SH2D4B, SHISA7, SHLD1, SIDT1, SIGLEC1, SIK2, SIRT3, SIX5, SLC13A3, SLC16A14, SLC17A9, SLC29A4, SLC2A5, SLC6A19, SLC7A5, SLIT3, SMAD3, SNED1, SNTN, SNX20, SOX17, SOX30, SP140L, SPARC, SPEN, SPRING1, SRD5A1, SRPX2, SRRM4, ST13, STARD3, STBD1, STRADA, STUM, STX4, SUN2, SYNGR1, SYNPO, SYT13, SYT2, TANGO2, TBC1D22A, TBL3, TCF23, TCHP, TERT, TESC, TET3, TEX22, THBD, TIMD4, TIMELESS, TIRAP, TLN1, TMC6, TMED8, TMEM121B, TMEM151A, TMEM158, TMEM184B, TMEM41A, TMEM53, TMEM86B, TMEM8B, TNFAIP1, TNFRSF13C, TNFSF14, TNFSF8, TNNI1, TPGS1, TPP1, TPPP, TPST2, TRIM26, TRIM27, TRIM7, TRIM72, TRMT9B, TRPM3, TRUB2, TSPAN18, TTLL4, TVP23A, TXNDC2, TXNRD3, UBE2D4, UBE2F, UBE2I, UBL4A, UBP1, UBR7, UBXN10, UPF2, VCF2, VPS18, VPS52, VPS53, VSIG10, WDR73, WDR82, WFIKKN2, WFS1, WIPF2, WIPI2, WNT7B, XDH, XRRA1, YAE1, YJU2, ZBTB38, ZBTB40, ZFP42, ZFPM1, ZHX3, ZIC1, ZIK1, ZNF208, ZNF284, ZNF366, ZNF394, ZNF526, ZNF560, ZNF646, ZNF696, ZNF710, ZNF717, ZNF747, ZNF764, ZNF793, ZNF814, ZSCAN22

Column: mmc8.xlsx-Sheet1-Unnamed_45
Genes (1934): AADAC, AADAT, AARSD1, AASDHPPT, ABCA6, ABCA9, ABCB5, ABCC11, ABCD2, ABCD3, ABHD12B, ABHD17A, ABHD17B, ABHD17C, ABHD3, ABI3BP, ABRA, ACAT1, ACHE, ACIN1, ACKR4, ACO1, ACOT11, ACOT9, ACP1, ACP3, ACSL1, ACTA1, ACTBL2, ACTC1, ACTL6A, ACTN2, ACTR8, ACVR1B, ACYP2, ADAD1, ADAM18, ADAM7, ADAMTS16, ADAMTS18, ADAMTS20, ADAT1, ADAT2, ADCY2, ADCYAP1, ADGRF3, ADGRF5, ADGRG2, ADGRL3, ADGRL4, ADH4, ADH6, ADH7, ADHFE1, ADI1, ADK, AEBP2, AGBL2, AGPAT5, AHI1, AHRR, AK7, AK9, AKAIN1, AKAP17A, AKAP5, AKAP7, AKR1C4, AKR1D1, ALDH9A1, ALG10B, ALG9, ALKAL1, ALOX15, ALPK2, AMN1, AMOT, AMPD3, ANGEL2, ANGPT1, ANGPTL5, ANKDD1B, ANKHD1, ANKRD29, ANKRD34C, ANKRD49, ANKRD50, ANKRD54, ANKRD55, ANKS1B, ANKUB1, ANO2, ANO3, ANO5, ANP32B, AP3B1, AP3B2, APAF1, API5, APLN, APOB, APOBEC3H, APOBEC4, APOL4, APPBP2, APPL2, AQP11, ARAP3, ARB2A, ARF6, ARG1, ARGLU1, ARHGAP42, ARHGAP6, ARHGEF38, ARHGEF6, ARHGEF7, ARID1A, ARL14EPL, ARL4D, ARL5C, ARL6, ARL6IP6, ARMC10, ARMC2, ARMC8, ARMCX5, ARNT2, ARPP21, AS3MT, ASAP1, ASB5, ASF1A, ASIC4, ASPN, ASTN1, ASTN2, ATAD2, ATG10, ATG12, ATG4C, ATOH7, ATOSB, ATP11C, ATP12A, ATP13A3, ATP1B1, ATP1B4, ATP2A2, ATP2B3, ATP2C1, ATP6V0C, ATP8B2, ATP9B, ATPAF1, ATRX, ATXN10, ATXN1L, ATXN7L2, B3GALNT2, B3GAT1, B3GNT4, B3GNT7, BAAT, BANK1, BANP, BAZ1A, BAZ1B, BBOF1, BBS7, BBS9, BCDIN3D, BCL2L11, BCO2, BCOR, BDH1, BECN1, BEGAIN, BEND2, BEX3, BIN2, BIRC3, BIVM, BLOC1S2, BLOC1S6, BMP4, BMP6, BMPR1B, BOD1L2, BOLL, BORA, BRCA2, BRD4, BRSK2, BRWD3, BTC, BZW2, C10orf53, C10orf88, C10orf90, C11orf96, C12orf75, C15orf40, C18orf63, C1D, C1QL3, C1QTNF3, C1QTNF9B, C1S, C2orf66, C2orf68, C2orf69, C3AR1, C3orf52, C3orf80, C4orf33, C4orf51, C5orf24, C7, C7orf57, C8orf34, C8orf76, C9orf85, CA1, CA9, CAAP1, CABP4, CACNB2, CACNB4, CADM2, CADM3, CADPS, CALHM4, CAMSAP1, CAP2, CAPN10, CAPN9, CARD11, CARD19, CARMIL1, CARNMT1, CASP1, CASZ1, CATSPERT, CAV1, CBLN2, CBR1, CC2D2A, CCBE1, CCDC102A, CCDC121, CCDC122, CCDC126, CCDC14, CCDC152, CCDC158, CCDC169, CCDC179, CCDC47, CCDC73, CCDC83, CCN1, CCN3, CCN5, CCNG2, CCNJ, CCNK, CCP110, CCR6, CD1D, CD200R1, CD300LG, CD36, CD40LG, CD46, CD58, CD69, CD82, CD99, CDC23, CDC27, CDC50A, CDH12, CDH7, CDH8, CDH9, CDK4, CDKL3, CDKN3, CDY1, CDY1B, CEACAM1, CEACAM8, CELF4, CEMIP, CENPH, CENPK, CENPN, CENPQ, CEP126, CEP135, CEP19, CEP44, CEP57L1, CEP70, CEP83, CEP85, CERS2, CFAP300, CFAP418, CFAP52, CFAP65, CFAP68, CFAP90, CFAP92, CFHR3, CHAMP1, CHD7, CHD9, CHEK1, CHIT1, CHORDC1, CHRFAM7A, CHRNA3, CHRNB1, CHTF18, CIBAR1, CKAP5, CKMT2, CKS1B, CLDN10, CLDN23, CLDN8, CLEC12A, CLEC14A, CLEC2A, CLEC4M, CLEC6A, CLMB, CLN5, CLP1, CLTC, CMYA5, CNEP1R1, CNGA1, CNGA3, CNIH4, CNOT1, CNOT12, CNOT4, CNOT7, CNR1, CNTN1, CNTN3, CNTN4, CNTN5, CNTN6, CNTNAP2, COBL, COG8, COIL, COL11A1, COL14A1, COMMD3-BMI1, COQ10A, COQ4, COX10, COX11, COX17, CPED1, CPLX4, CPM, CPNE4, CPNE8, CR2, CREBBP, CREG2, CREM, CRHBP, CRISP1, CRISP2, CRLS1, CRNKL1, CRYM, CRYZL1, CSAD, CSF2RA, CSMD2, CSMD3, CSRP3, CST3, CSTF2T, CTCFL, CTH, CTNND2, CTSS, CTTNBP2, CXCL11, CXCL13, CXCL5, CXCL8, CYB5R4, CYLC2, CYP19A1, CYP24A1, CYP26B1, CYP27C1, CYP2C8, CYP3A7, CYP51A1, CYP7A1, CYRIA, CYTH2, CYYR1, DAB1, DAOA, DAPP1, DAZ1, DAZ2, DAZ3, DAZ4, DAZL, DBF4, DBR1, DCAF1, DCAF12L1, DCAF4L1, DCAF4L2, DCAF8, DCC, DCHS2, DCLRE1C, DCN, DCT, DCUN1D4, DDI1, DDX3X, DDX3Y, DDX4, DDX42, DDX60, DEF6, DEFB1, DEFB103A, DEFB103B, DEFB132, DENND3, DENND6A, DEPDC1, DEUP1, DGKB, DHRS7B, DHX35, DIAPH3, DICER1, DIO2, DIPK2A, DMC1, DMD, DMRTC1B, DNAAF4, DNAH5, DNAI4, DNAI7, DNAJA4, DNAJC12, DNAJC18, DNAJC19, DNAJC21, DNAJC25-GNG10, DNASE2B, DOCK4, DOCK5, DOCK9, DOT1L, DPH5, DPP8, DPY19L3, DPYD, DRC1, DRC4, DRD1, DSC1, DSCC1, DSG1, DSN1, DSP, DTWD1, DUSP22, DUSP28, DYNC1I1, DYNLT1, E2F6, E2F8, EBF1, ECH1, ECM2, EDAR, EDN3, EFEMP1, EFNA2, EGF, EGLN1, EGLN3, EID2, EIF1AY, EIF3F, EIF3J, EIF4E, EIF4E3, EIPR1, ELAVL4, ELF5, ELK4, ELOC, ELOVL4, ELOVL5, EMC8, EMCN, EML1, EN2, ENAM, ENC1, ENDOV, ENKUR, ENO4, ENPEP, ENTPD3, ENTPD5, EPB41L2, EPHA6, EPN2, EPSTI1, ERAP1, ERAP2, ERCC3, ERCC4, ERCC6, ERF, ERG, ERH, ERI2, ERLIN2, ESM1, ESYT3, ETAA1, ETFBKMT, ETFDH, ETS2, EVC2, EVI2B, EXOC6B, EXOSC6, EYS, F13B, F2, F2R, F5, FA2H, FABP1, FABP2, FABP7, FAHD2A, FAM124B, FAM13A, FAM153A, FAM185A, FAM227B, FAM3C, FAM47C, FAM50B, FAM8A1, FAR2, FASTKD4, FBXL4, FBXO22, FBXO28, FBXO3, FCGR2B, FDFT1, FERRY3, FEZ1, FFAR1, FFAR4, FGF13, FGF16, FGF20, FGF23, FGF9, FGFBP3, FGL2, FGR, FH, FHL3, FILIP1, FILIP1L, FIP1L1, FJX1, FKBP14, FKBP9, FLI1, FMN2, FMO3, FMOD, FOCAD, FOXD2, FOXO4, FOXO6, FOXR2, FPGT, FPGT-TNNI3K, FRG2, FRG2B, FRG2C, FRMD4B, FRMD7, FRMPD2, FRMPD3, FRRS1, FSAF1, FSCB, FSHB, FST, FTMT, FUCA2, FUT8, FXYD3, FYB1, FZD10, G3BP2, GAB3, GABBR1, GABRA2, GABRG2, GABRR1, GALC, GALNT13, GALNT18, GALNT7, GANC, GARIN5B, GART, GAS1, GAS2, GAS2L3, GASK1B, GATM, GBGT1, GCHFR, GDAP1, GDF6, GDPD1, GEMIN5, GIMAP6, GIPC2, GJA3, GJC2, GK, GK2, GK5, GLCE, GLDN, GLG1, GLMN, GLRA2, GLRA3, GLYAT, GMFB, GNA14, GNAI3, GNAL, GNG10, GNG13, GNGT1, GNRH1, GOLGA6A, GOLGA6B, GOLGA6C, GOLGA6L4, GOLGA7B, GOLGA8F, GPAM, GPATCH2, GPATCH8, GPHRA, GPHRB, GPR137B, GPR141, GPR15, GPR150, GPR155, GPR171, GPR173, GPR20, GPR22, GPR3, GPR34, GPR35, GPR37, GPR65, GREM1, GRHL1, GRID2, GSAP, GSG1, GSTM3, GSTM4, GTF2H2C, GUCY1A1, GUCY1B1, GULP1, GYPE, H2AC13, H2AC8, H2AJ, H3-5, HAGH, HAS3, HAUS3, HAVCR1, HCAR1, HDGFL3, HEATR3, HEATR4, HELQ, HERC3, HGF, HIRIP3, HLA-A, HLA-E, HMGCLL1, HMMR, HNRNPDL, HNRNPF, HNRNPH3, HOMER1, HOXA3, HOXB4, HOXC12, HOXD11, HPCAL1, HPF1, HS3ST4, HSF2BP, HSF5, HSPB3, HSPE1-MOB4, HSPH1, HTR1F, HTR2C, HYCC1, HYLS1, IAPP, IARS2, ICE2, IDI2, IDS, IFNA2, IFNA6, IFNA8, IFNE, IFNL2, IFT56, IGFL1, IGSF3, IGSF6, IKZF5, IL12A, IL15, IL17F, IL18R1, IL1A, IL1B, IL20, IL20RA, IL22, IL26, IL2RA, IL2RB, IL33R, IL36G, IL4, IL7R, IMMT, ING3, INHBA, INPP4B, INSM1, INTS6, INTS8, INVS, IPMK, IQCH, IQCJ, IQCK, IQGAP1, IQGAP2, IQUB, IREB2, IRF2BP1, IRF2BPL, IRF9, ISCA1, ITGA8, ITSN1, JAZF1, JCAD, JCHAIN, JMJD6, KALRN, KASH5, KAT6B, KBTBD12, KBTBD6, KCNA4, KCNAB1, KCNE2, KCNH8, KCNJ13, KCNK1, KCNS3, KCNV1, KCTD20, KCTD3, KCTD7, KDELR1, KDM2A, KERA, KGD4, KHDC4, KHDRBS1, KIAA0825, KIF15, KIF23, KIF25, KIF2A, KIF3A, KIFAP3, KIR3DL2, KLC4, KLF2, KLF8, KLHDC1, KLHL15, KLHL32, KLHL38, KLHL9, KLK13, KLK2, KLRC4, KRAS, KRIT1, KRR1, KRT222, KRT6A, KRT75, KRTAP1-5, KRTAP19-5, L2HGDH, L3HYPDH, L3MBTL4, LACTB, LAMA1, LAMB1, LAP3, LAPTM4A, LAPTM5, LARGE1, LAYN, LCLAT1, LCOR, LCTL, LEFTY2, LEMD3, LEPR, LETM2, LGI1, LGMN, LGSN, LHCGR, LHFPL1, LHX8, LIAT1, LIMK2, LIN28B, LINS1, LIPI, LMCD1, LMOD2, LMOD3, LMX1A, LNPK, LPXN, LRCH1, LRCH4, LRFN4, LRIT2, LRP11, LRRC18, LRRC34, LRRC3C, LRRC57, LRRC7, LRRC8B, LRRCC1, LRRK1, LRRK2, LRRN3, LSM12, LSM5, LTBP2, LTBP4, LUM, LUZP2, LY6K, LY75, LYAR, LYSMD2, LYST, M1AP, MACIR, MAFA, MAGEE2, MAGOH, MAGOHB, MAGT1, MAJIN, MAMDC2, MAN1A1, MAP10, MAP3K1, MAP3K12, MAP4, MAP4K5, MAPDA, MAPKAPK5, MAPKBP1, MARCHF8, MARS2, MARVELD2, MARVELD3, MATCAP2, MATN1, MATN3, MBLAC2, MBTPS2, MCCC2, MCHR2, MCM9, MCOLN2, MCOLN3, MCTP1, MCUB, MDC1, MED12L, MED17, MED27, MED4, MEF2C, MEIS2, MEMO1, MESP1, MEST, METAP1D, METTL8, METTL9, MFSD1, MFSD2A, MFSD2B, MGAT2, MGAT4D, MGAT5B, MGST1, MINAR1, MINAR2, MISO1, MITD1, MIX23, MKS1, MLF1, MLH3, MLIP, MLPH, MMD, MMP13, MMRN1, MNDA, MOB4, MON1B, MORC2, MORN2, MOSMO, MPDU1, MPDZ, MPHOSPH10, MPV17, MRGPRF, MROH9, MRPL14, MRPL15, MRPL17, MRPL19, MRPL2, MRPL27, MRPL30, MRPL33, MRPL43, MRPL47, MRPL50, MRPS27, MRPS5, MRPS6, MRS2, MS4A2, MS4A4A, MS4A7, MSR1, MSRB3, MSTN, MT1F, MTA3, MTAP, MTCP1, MTERF1, MTHFD2L, MTMR12, MTMR7, MTRF1, MTTP, MUCL3, MUSK, MX1, MYCT1, MYD88, MYF5, MYOM2, MYOT, MYOZ2, MYOZ3, NAA11, NAAA, NAALAD2, NAIP, NALF1, NANOGNB, NAP1L1, NARS2, NCAM1, NCAPG2, NCKAP5, NDFIP1, NDUFA5, NDUFAF6, NDUFB9, NDUFS7, NENF, NET1, NETO1, NEUROD1, NEUROD6, NEUROG2, NF1, NFU1, NFYB, NHLH2, NIP7, NIPAL2, NIPAL3, NIPSNAP3A, NKAIN1, NKAIN2, NKX3-2, NLRP1, NME3, NME6, NME7, NNMT, NOG, NOLC1, NOP58, NOX1, NPAS4, NPAT, NPEPPS, NPFFR2, NPHP1, NPHP3, NPM1, NPPC, NPTX1, NR0B2, NR1I2, NR2C1, NRAS, NRF1, NRP1, NRXN1, NSA2, NSD1, NSG2, NSMCE3, NSMCE4A, NT5C1B, NT5C1B-RDH14, NT5DC1, NT5DC4, NT5E, NTM, NUCKS1, NUDCD1, NUDT11, NUDT15, NUDT19, NUDT2, NUFIP1, NUP133, NUP160, NUP98, NYAP2, OAS3, OAT, OCSTAMP, OGN, OLFM3, OMD, OMG, OOEP, OOSP2, OPN1SW, OPRM1, OR10AG1, OR11H6, OR13C5, OR2A4, OR52A1, ORC2, OSM, OSMR, OSTF1, OSTN, OTP, OTUD6B, OTULIN, OVCA2, OVOL1, OXCT1, OXGR1, OXNAD1, P2RY10, P2RY14, P4HA3, PABIR3, PABPC3, PABPC5, PACRG, PADI2, PAFAH1B2, PAFAH2, PAH, PAK1, PAK4, PAM, PANK1, PAOX, PAPOLB, PAQR7, PAQR8, PATE2, PATZ1, PAX3, PAX9, PCBP1, PCBP2, PCDH12, PCDH7, PCDH9, PCDHA2, PCDHA9, PCDHAC1, PCDHB15, PCDHB3, PCDHB4, PCDHGA1, PCGF6, PCMT1, PCMTD2, PCNX2, PCSK2, PCYT1B, PDCD2, PDCL3, PDE10A, PDE1A, PDE1C, PDE4B, PDF, PDGFD, PDHB, PDK4, PDLIM5, PDPN, PDZRN4, PEX1, PF4V1, PGM2, PGM2L1, PHACTR1, PHEX, PHOX2A, PIAS1, PIAS2, PIBF1, PIGF, PIGG, PIGL, PIK3AP1, PIK3C2G, PIP5K1B, PITX2, PJA1, PLA2G4E, PLAAT5, PLAUR, PLCD1, PLCXD3, PLEK, PLEKHA7, PLEKHG7, PLK4, PLN, PLOD2, PLPPR1, PLSCR1, PLSCR3, PLSCR4, PLXNA4, PLXNB3, PLXNC1, PMP22, PMPCB, PNISR, PNO1, PNPLA4, PNRC2, POGLUT2, POGLUT3, POLD3, POLH, POLK, POLR1F, POLR2J3, POLR3A, POMP, POPDC2, POSTN, POU1F1, POU4F1, PPIG, PPIL3, PPP1R36, PPP1R3A, PPP1R3C, PPP1R3E, PPP2R2A, PPP2R2B, PPP2R5C, PPP3CB, PPP3R1, PPP3R2, PPWD1, PRDM1, PRDM10, PRDM13, PRDM8, PRH2, PRICKLE2, PRKACB, PRLHR, PRMT2, PRPF38A, PRR13, PRRC2C, PRRT4, PRXL2C, PSEN1, PSG5, PSMA5, PSMB9, PSTK, PSTPIP1, PTGES3L-AARSD1, PTGFRN, PTGS1, PTH, PTH2R, PTP4A2, PTPN22, PTPN4, PTPN5, PTPRE, PTPRZ1, PTX3, PUM1, PURG, PUS7, PWWP2A, PXYLP1, RAB20, RAB29, RAB30, RAB39A, RAB6C, RABGAP1L, RABGEF1, RABL2B, RAD54L, RAD9B, RAG2, RAI2, RALA, RALYL, RANGRF, RAP2A, RAPGEF5, RAPGEF6, RASGRP3, RASL11A, RB1, RBKS, RBM11, RBM15, RBM20, RBM25, RBM4, RBM46, RBMS1, RBP4, RBPJ, RCCD1, RCE1, RCOR1, RDH14, REDIC1, REG3G, RELCH, RETREG1, RFC2, RFESD, RFPL1, RFPL4B, RFX3, RGL1, RGPD4, RGPD6, RGPD8, RGS18, RGS21, RGS5, RGSL1, RHOJ, RIC1, RIPOR2, RLIG1, RMDN1, RNASE4, RNASEH2B, RNF103, RNF111, RNF128, RNF141, RNF182, RNF186, RNF32, RNF7, RNFT1, RNPC3, ROBO3, ROPN1, RORC, RP2, RPA3, RPAIN, RPE65, RPEL1, RPIA, RPL23, RPL26L1, RPL27A, RPL28, RPL34, RPL36A-HNRNPH2, RPL7, RPP30, RPS2, RPS29, RPS6KA3, RPS6KA6, RPUSD4, RRAGA, RRM2B, RSPH3, RSPO3, RSPRY1, RSRC1, RTL10, RTL4, RUBCN, RUNDC1, RUNDC3A, RUNX1, RWDD2A, RWDD3, RWDD4, RXFP1, SAA2, SALL3, SAMD1, SAMSN1, SANBR, SAR1B, SASS6, SAXO6, SAYSD1, SBSPON, SCAF11, SCAND3, SCD5, SCG2, SCG3, SCGN, SCIN, SCLT1, SCML4, SCN11A, SCP2, SDC3, SDCBP, SEC22A, SEC23IP, SEC61G, SEH1L, SENP5, SEPTIN11, SEPTIN14, SERGEF, SERPINA10, SERPINB10, SERPINB13, SERPINB7, SERPINC1, SESN1, SETD6, SEZ6L, SFRP2, SFTPB, SGSM3, SH2D1A, SH2D1B, SH3BGRL, SH3D19, SH3RF2, SHANK3, SHISA2, SHOC1, SHOX, SHTN1, SIAE, SIGLEC14, SIGLEC6, SIGLEC8, SIGLEC9, SIN3A, SIRPB1, SIRT4, SIRT7, SIX2, SLAIN1, SLC10A6, SLC11A1, SLC11A2, SLC12A1, SLC13A1, SLC14A1, SLC15A2, SLC16A7, SLC16A9, SLC17A1, SLC17A2, SLC17A6, SLC17A8, SLC20A2, SLC22A6, SLC24A1, SLC24A5, SLC25A12, SLC25A14, SLC25A17, SLC25A21, SLC25A24, SLC25A26, SLC25A30, SLC25A40, SLC2A10, SLC2A11, SLC2A2, SLC31A1, SLC31A2, SLC35D3, SLC35H1, SLC37A2, SLC37A3, SLC38A4, SLC39A12, SLC39A8, SLC41A2, SLC44A5, SLC4A1, SLC5A1, SLC60A1, SLC66A3, SLC6A1, SLC6A17, SLC6A5, SLC8A3, SLC9A4, SLC9C2, SLCO4C1, SLF2, SLFN12L, SLITRK1, SMARCA1, SMARCAD1, SMARCE1, SMC5, SMDT1, SMIM18, SMIM21, SMN1, SMN2, SMYD2, SMYD3, SNAP23, SNAP29, SNAP47, SNCA, SNRNP35, SNRNP48, SNX10, SNX5, SOCS3, SOCS4, SOCS5, SOSTDC1, SOX1, SOX2, SOX3, SOX30, SOX7, SP100, SP4, SPAG16, SPAM1, SPAST, SPATA18, SPATA31A6, SPATA9, SPATS2, SPCS1, SPDL1, SPDYA, SPEF2, SPHKAP, SPINK1, SPMIP2, SPO11, SPP1, SPRED2, SPTSSB, SRCAP, SRR, SS18, SSPN, SSR1, SSRP1, SSTR1, ST18, ST3GAL4, ST3GAL6, ST6GALNAC5, ST8SIA1, ST8SIA6, STAU2, STEAP4, STK32B, STMND1, STOML3, STX12, STXBP5L, STYXL2, SUMF1, SUMO4, SUPT3H, SURF4, SUSD5, SVOPL, SWAP70, SWSAP1, SYCP1, SYCP2, SYCP2L, SYNJ1, SYNPO2, SYPL1, SYT1, SYT14, TACR2, TAF3, TAF8, TAFA2, TAFA4, TANC1, TAP1, TAS2R20, TAS2R30, TAS2R4, TASOR, TBC1D32, TBC1D8B, TBK1, TBP, TBR1, TBX18, TBX20, TBX3, TBX5, TCEAL9, TCFL5, TCHH, TCHHL1, TCN2, TCP1, TDO2, TDRD15, TDRD9, TECPR2, TECRL, TECTB, TEFM, TEKT1, TENM3, TERF2, TET2, TEX12, TEX15, TEX2, TEX36, TFIP11, TGFBR1, TGFBR3, THBS4, THG1L, THRA, THRAP3, THSD7A, THSD7B, THUMPD3, TIA1, TIGD4, TIGD5, TIGIT, TIPIN, TLCD4, TLCD4-RWDD3, TLL1, TLR10, TLX1, TM2D1, TM4SF1, TM4SF4, TMBIM4, TMC7, TMED3, TMED5, TMED7-TICAM2, TMEFF1, TMEFF2, TMEM100, TMEM117, TMEM120B, TMEM128, TMEM132B, TMEM138, TMEM169, TMEM185A, TMEM186, TMEM196, TMEM198, TMEM219, TMEM220, TMEM236, TMEM240, TMEM243, TMEM255A, TMEM26, TMEM35A, TMEM64, TMEM70, TMEM71, TMLHE, TMPRSS12, TMSB15B, TNFAIP3, TNFAIP6, TNFRSF6B, TNFSF4, TNIP2, TOB1, TOMM22, TOMM70, TOPORS, TOX3, TP53RK, TP53TG3, TP53TG3B, TP53TG3C, TP53TG3D, TPD52L3, TPP2, TPR, TPRA1, TRABD2A, TRAPPC3L, TRAPPC6B, TRHDE, TRIM35, TRIM46, TRIM55, TRIM59, TRIM9, TRIP12, TRMT6, TRNAU1AP, TRPC3, TRPC4, TRPC5, TRPC6, TRPM8, TRRAP, TSBP1, TSEN2, TSHZ3, TSLIG3B, TSNAX, TSR1, TSSK1B, TTC21B, TTC23, TTC38, TUSC1, TUSC3, TWIST1, TXK, TXNDC2, TXNDC9, TYRP1, TYSND1, TYW3, UACA, UBD, UBE2D1, UBE4B, UBR1, UBR3, UBXN4, UCHL3, UCKL1, UCP1, UEVLD, UGT2A3, UGT3A1, UQCC4, UQCC6, UROS, USH2A, USP18, USP22, USP44, USP6, UTP23, UTP3, UTY, VBP1, VCF2, VCPIP1, VHL, VPS13B, VPS25, VPS26B, VPS29, VPS35L, VPS37C, VPS45, VRK1, VSIG1, VSTM2A, VSTM2B, VSTM4, VSX1, VTA1, VWA2, VXN, WBP2NL, WDR44, WDR53, WDR64, WDR72, WDR75, WDR76, WDR89, WDR93, WFDC12, WNT5A, XK, XNDC1N, XPC, XPO7, XYLT1, YARS2, YTHDC2, YTHDF2, YTHDF3, ZBED11, ZBTB17, ZBTB24, ZC3H10, ZC3H11A, ZC3H13, ZCCHC10, ZCCHC18, ZCWPW2, ZDHHC21, ZDHHC24, ZFP2, ZFP30, ZFP62, ZFPM2, ZFX, ZFY, ZFYVE26, ZFYVE28, ZHX1, ZHX1-C8orf76, ZIC3, ZIM3, ZKSCAN7, ZMAT4, ZMYM4, ZNF10, ZNF106, ZNF135, ZNF154, ZNF169, ZNF175, ZNF177, ZNF180, ZNF212, ZNF226, ZNF235, ZNF236, ZNF239, ZNF280D, ZNF282, ZNF367, ZNF385B, ZNF385D, ZNF396, ZNF397, ZNF429, ZNF439, ZNF443, ZNF45, ZNF462, ZNF470, ZNF479, ZNF484, ZNF492, ZNF501, ZNF503, ZNF506, ZNF513, ZNF525, ZNF528, ZNF540, ZNF543, ZNF547, ZNF554, ZNF599, ZNF600, ZNF609, ZNF610, ZNF630, ZNF638, ZNF648, ZNF655, ZNF660, ZNF665, ZNF675, ZNF684, ZNF697, ZNF738, ZNF750, ZNF75D, ZNF780A, ZNF790, ZNF799, ZNF80, ZNF804B, ZNF814, ZNF827, ZNF85, ZNF90, ZNF91, ZNF93, ZNF98, ZNG1A, ZNG1B, ZNG1C, ZNG1E, ZNG1F, ZNHIT6, ZSCAN16, ZSCAN23, ZSCAN31, ZSCAN32
